Paper: PMC12054846
Source: Rummagene, which extracts columns of genes from supplementary tables. Genes are given as human symbols even where the study used another organism, and not in the table's order.

Column: v1.xml-Table_2-Gene; v1.xml-Table_3-White_adults
Genes (10): CPT1A ZNF2 PLCB2 MICOS10 ABCG1 TXNIP VPS25 JPH3 GPX6 SREBF1
